Paper: PMC12806495
Gene lists read by software from the paper's tables and supplementary files (Rummagene). Names were converted to human gene symbols, whatever the organism studied; row order is not kept.

Column: ADVS-13-e02145.nxml-Table_3-Cytokine_pg_mL_1
Genes (7): CXCL8, IL1B, IL33, IL18, IL6, IL10, IL17A

Column: ADVS-13-e02145-s005.docx-0-Gene
Genes (24): PECAM1, HMOX1, PTGS2, DCX, SOX2, NFIX, GAPDH, HES1, CCL2, SOX9, ACTB, HES3, VCAM1, CXCL8, IL6, GFAP, CCL20, IL1B, ICAM1, TUBB3, NOS3, HES5, ADM, CAT
